Gene lists read by software from the paper's tables and supplementary files (Rummagene). Names were converted to human gene symbols, whatever the organism studied; row order is not kept.

Genes (232): ABCB5, ADAMTS17, ADAMTSL1, ADGRA3, ADHFE1, AGAP1, AK3, ANKIB1, ANKRD36C, AP3B1, APC, ARHGAP42, ATF7IP2, ATN1, ATXN3, BANP, BATF, BLNK, BTG2, C1orf216, C4orf50, C6orf132, CAMKV, CAP2, CASZ1, CATIP, CATSPERG, CBL, CCDC88A, CD109, CDC42BPB, CFHR1, CHD1L, CLK1, CLSTN1, CNTNAP4, COL17A1, COL20A1, COL27A1, COL2A1, COL6A1, COL6A3, CPAMD8, CRACR2B, CRIM1, CROCC, CRYBG2, CSNK1E, CSPP1, CYB5R4, CYBB, CYP26B1, CYP4B1, DAGLB, DDX46, DGKG, DICER1, DNAAF2, DNAH7, DPYS, DSP, DST, EBI3, EDNRA, EEIG1, ELMO1, EML3, EPN1, ESYT2, EYS, FAM184A, FAM20C, FAM47A, FAT4, FCRL4, FLG, FOXA2, FRS3, FTSJ3, FZD5, GAPT, GLB1L, GLUL, GOLGA6L2, GPR158, GPR39, GPRASP2, GPRIN1, GREB1, GREM1, GTF3C3, HCN4, HERC2, HIP1, IGSF10, IL1RAP, IL2RA, IRX4, ISM2, ITGB5, KAZN, KBTBD12, KCNK10, KCNN3, KHNYN, KRT72, KRTAP10-5, KRTAP20-2, KRTAP4-8, KSR2, LIG1, LNP1, LOXL3, LRBA, LRP12, LRP1B, LTBP1, LYAR, MAB21L2, MCU, MEP1B, MESP2, METTL25, MIEF1, MKX, MOSPD2, MROH8, MSANTD4, MTREX, MUC1, MYH6, MYO18A, MYO3A, NBEAL2, NCKAP1, NEK10, NEK5, NEURL1B, NLGN1, NOL10, NOLC1, NUP58, NYAP2, OPCML, OR1B1, OR5D13, OR5W2, OTUD7A, PALB2, PCDHA8, PCDHGA4, PCED1A, PCSK5, PDE2A, PEG3, PHGR1, PHRF1, PKD2L1, PLCE1, PLD1, PLPPR5, PLXNB2, POFUT3, PRKDC, PTCH2, PTPRCAP, PYGM, RAD54L2, RFX1, RICTOR, RIMBP2, RNF19B, RNF212, ROBO2, RP1L1, RYR1, SCGB2A2, SEL1L, SGCA, SGO1, SLC17A5, SLC39A3, SLC44A1, SLC8A2, SLC9A5, SNCG, SORCS1, SORCS3, SSRP1, STAB1, STAT5B, STMN1, STXBP5, SYNE1, SYT8, SYTL2, TAF2, TAF7L, TARBP1, TBC1D2, TBP, THADA, TMEM132D, TMPRSS9, TOP2B, TP53, TRAIP, TRPM3, TRPV3, TSFM, TTN, TULP3, UBA6, UBR3, UNCX, USP36, USP40, VPS16, VPS52, VSTM2A, WBP4, WDR35, WHAMM, YWHAQ, ZDHHC19, ZNF274, ZNF333, ZNF585B, ZNF808, ZNF879, ZSCAN29, ZZEF1
Column: 13073_2021_926_MOESM5_ESM.xlsx-BoC69C7-CGI_gene

Genes (222): ABCB5, ADAMTS17, ADAMTSL1, ADGRA3, ADHFE1, AGAP1, AK3, ANKIB1, ANKRD36C, AP3B1, ARHGAP42, ATF7IP2, ATN1, ATP8A2, ATR, ATXN1, BANP, BATF, BLNK, BTG2, C1orf216, C4orf50, C6orf132, CACNA1G, CAMKV, CAP2, CATIP, CBL, CD109, CDC42BPB, CHD1L, CLK1, CLSTN1, CNTNAP4, COL17A1, COL20A1, COL27A1, COL2A1, COL6A1, COL6A3, CPAMD8, CRIM1, CROCC, CRYBG2, CSNK1E, CSPP1, CYB5R4, CYP26B1, DAGLB, DDX46, DGKG, DICER1, DNAAF2, DNAH7, DPYS, DSP, DST, DYNC2H1, EBI3, EEF2KMT, EEIG1, ELMO1, EML3, EN2, EPN1, ESYT2, EYS, FAM186A, FAM20C, FAM216B, FAM47A, FAT4, FCRL4, FOXA2, FRS3, FTSJ3, FZD5, GAPT, GLB1L, GLUL, GOLGA6L2, GPR158, GPRASP2, GPRIN1, GREB1, GREM1, GTF3C3, HCN4, HERC2, HIP1, IGSF10, IL1RAP, IL2RA, IRX4, ISM2, ITGB5, KAZN, KBTBD12, KCNK10, KHNYN, KRT4, KRT72, KRTAP20-2, KRTAP4-7, KRTAP4-8, KRTAP5-7, KSR2, LIG1, LNP1, LRBA, LRP12, LRP1B, LTBP1, LYAR, MCU, MEP1B, MESP2, METTL25, MIEF1, MKX, MMP8, MOSPD2, MSANTD4, MTREX, MUC1, MUC19, MYH6, MYO18A, MYO3A, NAA15, NBEAL2, NCKAP1, NEK10, NEK5, NEURL1B, NLGN1, NOLC1, NOS2, NOTCH3, NPIPB4, NUP58, NYAP2, OPCML, OR5D13, OR5W2, OTUD7A, OVCH2, PALB2, PCED1A, PCSK5, PDE2A, PFKFB2, PHGR1, PHRF1, PKD2L1, PLD1, PLXNB2, POFUT3, POLR3E, PTCH2, PTPRCAP, PYGM, RAB24, RAD54L2, RFX1, RICTOR, RIMBP2, RNF19B, RNF212, ROBO2, RP1L1, RYR1, SACS, SCGB2A2, SEL1L, SLC44A1, SLC8A2, SLC9A5, SNCG, SORCS1, SORCS3, SSRP1, STAB1, STAT5B, STMN1, STXBP5, SYNE1, SYT8, SYTL2, TAF2, TAF7L, TARBP1, TBC1D2, TBP, THADA, TMEM132D, TMPRSS9, TOP2B, TP53, TRAIP, TRPM3, TRPV3, TULP3, UBA6, UBR3, UNCX, USP36, USP40, VPS16, VPS52, VSTM2A, WBP4, WDR35, WHAMM, YWHAQ, ZDHHC19, ZNF274, ZNF333, ZNF808, ZNF879, ZSCAN29, ZZEF1
Column: 13073_2021_926_MOESM5_ESM.xlsx-BoC69C9-gene

Genes (235): ABCB5, ADAMTS17, ADAMTSL1, ADGRA3, ADHFE1, AGAP1, AK3, ANKIB1, ANKRD36C, AP3B1, APC, ARHGAP42, ATF7IP2, ATN1, ATP8A2, ATXN1, BANP, BATF, BLNK, BTG2, C1orf216, C4orf50, C6orf132, CAMKV, CAP2, CASZ1, CATIP, CBL, CCDC88A, CD109, CDC42BPB, CFHR1, CHD1L, CLK1, CLSTN1, CNTNAP4, COL17A1, COL20A1, COL27A1, COL2A1, COL6A1, COL6A3, CPAMD8, CRACR2B, CRIM1, CROCC, CRYBG2, CSNK1E, CSPP1, CYB5R4, CYBB, CYP26B1, DAGLB, DDX46, DGKG, DICER1, DNAAF2, DNAH7, DPYS, DSP, DST, EBI3, EEIG1, ELMO1, EML3, EPN1, ESYT2, EYS, FAM184A, FAM186A, FAM20C, FAM216B, FAM47A, FAT4, FCRL4, FLG, FOXA2, FRS3, FTSJ3, FZD5, GAPT, GLB1L, GLUL, GOLGA6L2, GPR158, GPR39, GPRASP2, GPRIN1, GREB1, GREM1, GTF3C3, HCN4, HERC2, HIP1, IGSF10, IL1RAP, IL2RA, IRX4, ISM2, ITGB5, KAZN, KBTBD12, KCNK10, KHNYN, KRT4, KRT72, KRTAP10-5, KRTAP20-2, KRTAP4-7, KRTAP4-8, KRTAP5-7, KSR2, LIG1, LNP1, LOXL3, LRBA, LRP12, LRP1B, LTBP1, LYAR, MAB21L2, MCU, MEP1B, MESP2, METTL25, MIEF1, MKX, MMP8, MOSPD2, MROH8, MSANTD4, MTREX, MUC1, MYH6, MYO18A, MYO3A, NBEAL2, NCKAP1, NEK10, NEK5, NEURL1B, NLGN1, NOLC1, NOTCH3, NUP58, NYAP2, OPCML, OR1B1, OR5D13, OR5W2, OTUD7A, PALB2, PCDHA8, PCDHGA4, PCED1A, PCSK5, PDE2A, PDE4DIP, PEG3, PHGR1, PHRF1, PKD2L1, PLCE1, PLD1, PLPPR5, PLXNB2, POFUT3, PTCH2, PTPRCAP, PYGM, RAD54L2, RFX1, RICTOR, RIMBP2, RNF19B, RNF212, ROBO2, RP1L1, RYR1, SACS, SCGB2A2, SEL1L, SGCA, SGO1, SLC39A3, SLC44A1, SLC8A2, SLC9A5, SNCG, SORCS1, SORCS3, SSRP1, STAB1, STAT5B, STMN1, STXBP5, SYNE1, SYT8, SYTL2, TAF2, TAF7L, TARBP1, TBC1D2, TBP, THADA, TMEM132D, TMPRSS9, TOP2B, TP53, TRAIP, TRPM3, TRPV3, TSFM, TTN, TULP3, UBA6, UBR3, UNCX, USP36, USP40, VPS16, VPS52, VSTM2A, WBP4, WDR35, WHAMM, YWHAQ, ZDHHC19, ZNF274, ZNF333, ZNF585B, ZNF808, ZNF879, ZSCAN29, ZZEF1
Column: 13073_2021_926_MOESM5_ESM.xlsx-BoC69C9-CGI_gene

Genes (226): ABCB5, ADAMTS17, ADAMTSL1, ADGRA3, ADHFE1, AGAP1, AK3, ANKIB1, ANKRD36C, AP3B1, ARHGAP42, ATF7IP2, ATN1, ATP8A2, ATR, ATXN3, BANP, BATF, BLNK, BTG2, C1orf216, C4orf50, C6orf132, CAMKV, CAP2, CATIP, CATSPERG, CBL, CD109, CDC42BPB, CEL, CHD1L, CLK1, CLSTN1, CNTNAP4, COL17A1, COL20A1, COL27A1, COL2A1, COL6A1, COL6A3, CPAMD8, CRIM1, CROCC, CRYBG2, CSNK1E, CSPP1, CYB5R4, CYP26B1, CYP4B1, DAGLB, DDX46, DGKG, DICER1, DNAAF2, DNAH7, DPYS, DSP, DST, DYNC2H1, EBI3, EDNRA, EEF2KMT, EEIG1, ELMO1, EML3, EN2, EPN1, ESYT2, EYS, FAM186A, FAM20C, FAM47A, FAT4, FCRL4, FOXA2, FREM2, FRS3, FTSJ3, FZD5, GAPT, GLB1L, GLUL, GOLGA6L2, GPR158, GPRASP2, GPRIN1, GREB1, GREM1, GTF3C3, HCN4, HERC2, HIP1, IGSF10, IL1RAP, IL2RA, IRX4, ISM2, ITGB5, KAZN, KBTBD12, KCNK10, KHNYN, KRT72, KRTAP20-2, KRTAP4-8, KSR2, LIG1, LNP1, LRBA, LRP12, LRP1B, LTBP1, LYAR, MCU, MEP1B, MESP2, METTL25, MIEF1, MKX, MMADHC, MOSPD2, MSANTD4, MTREX, MUC1, MYH6, MYO18A, MYO3A, MYOM2, NAA15, NBEAL2, NCKAP1, NEK10, NEURL1B, NLGN1, NOL10, NOLC1, NOS2, NPIPB4, NUP58, NYAP2, OPCML, OR5D13, OR5W2, OTUD7A, OVCH2, PALB2, PAPSS2, PCED1A, PCSK5, PDE2A, PFKFB2, PHGR1, PHRF1, PKD2L1, PLD1, PLXNB2, POFUT3, POLR3E, PRKDC, PTCH2, PTPRCAP, PYGM, RAB24, RAD54L2, RFX1, RICTOR, RIMBP2, RNF19B, RNF212, ROBO2, RP1L1, RYR1, SACS, SARDH, SCGB2A2, SEL1L, SLC17A5, SLC44A1, SLC8A2, SLC9A5, SNCG, SORCS1, SORCS3, SSRP1, STAB1, STAT5B, STMN1, STXBP5, SYNE1, SYT8, SYTL2, TAF2, TAF7L, TARBP1, TBC1D2, TBP, THADA, TMEM132D, TMPRSS9, TOP2B, TP53, TRAIP, TRPM3, TRPV3, TULP3, TYRO3, UBA6, UBR3, UBXN11, UNCX, USP36, USP40, VPS16, VPS52, VSTM2A, WDR35, WHAMM, YWHAQ, ZDHHC19, ZNF274, ZNF333, ZNF808, ZNF879, ZSCAN29, ZZEF1
Column: 13073_2021_926_MOESM5_ESM.xlsx-BoC69C10-gene

Genes (236): ABCB5, ADAMTS17, ADAMTSL1, ADGRA3, ADHFE1, AGAP1, AK3, ANKIB1, ANKRD36C, AP3B1, APC, ARHGAP42, ATF7IP2, ATN1, ATP8A2, ATXN3, BANP, BATF, BLNK, BTG2, C1orf216, C4orf50, C6orf132, CAMKV, CAP2, CASZ1, CATIP, CATSPERG, CBL, CCDC88A, CD109, CDC42BPB, CEL, CFHR1, CHD1L, CLK1, CLSTN1, CNTNAP4, COL17A1, COL20A1, COL27A1, COL2A1, COL6A1, COL6A3, CPAMD8, CRACR2B, CRIM1, CROCC, CRYBG2, CSNK1E, CSPP1, CYB5R4, CYBB, CYP26B1, CYP4B1, DAGLB, DDX46, DGKG, DICER1, DNAAF2, DNAH7, DPYS, DSP, DST, EBI3, EDNRA, EEIG1, ELMO1, EML3, EPN1, ESYT2, EYS, FAM184A, FAM186A, FAM20C, FAM47A, FAT4, FCRL4, FLG, FOXA2, FRS3, FTSJ3, FZD5, GAPT, GLB1L, GLUL, GOLGA6L2, GPR158, GPR39, GPRASP2, GPRIN1, GREB1, GREM1, GTF3C3, HCN4, HERC2, HIP1, IGSF10, IL1RAP, IL2RA, IRX4, ISM2, ITGB5, KAZN, KBTBD12, KCNK10, KHNYN, KRT72, KRTAP10-5, KRTAP20-2, KRTAP4-8, KSR2, LIG1, LNP1, LOXL3, LRBA, LRP12, LRP1B, LTBP1, LYAR, MAB21L2, MCU, MEP1B, MESP2, METTL25, MIEF1, MKX, MMADHC, MOSPD2, MROH8, MSANTD4, MTREX, MUC1, MYH6, MYO18A, MYO3A, MYOM2, NBEAL2, NCKAP1, NEK10, NEURL1B, NLGN1, NOL10, NOLC1, NUP58, NYAP2, OPCML, OR1B1, OR5D13, OR5W2, OTUD7A, PALB2, PCDHA8, PCDHGA4, PCED1A, PCSK5, PDE2A, PEG3, PHGR1, PHRF1, PKD2L1, PLCE1, PLD1, PLPPR5, PLXNB2, POFUT3, PRB2, PRKDC, PTCH2, PTPRCAP, PYGM, RAD54L2, RFX1, RICTOR, RIMBP2, RNF19B, RNF212, ROBO2, RP1L1, RYR1, SACS, SCGB2A2, SEL1L, SGCA, SGO1, SLC17A5, SLC39A3, SLC44A1, SLC8A2, SLC9A5, SNCG, SORCS1, SORCS3, SSRP1, STAB1, STAT5B, STMN1, STXBP5, SYNE1, SYT8, SYTL2, TAF2, TAF7L, TARBP1, TBC1D2, TBP, THADA, TMEM132D, TMPRSS9, TOP2B, TP53, TRAIP, TRPM3, TRPV3, TSFM, TTN, TULP3, UBA6, UBR3, UNCX, USP36, USP40, VPS16, VPS52, VSTM2A, WDR35, WHAMM, YWHAQ, ZDHHC19, ZNF274, ZNF333, ZNF585B, ZNF808, ZNF879, ZSCAN29, ZZEF1
Column: 13073_2021_926_MOESM5_ESM.xlsx-BoC69C10-CGI_gene

Genes (260): AASS, ACAN, ADA2, ADAMTS2, ADAMTS3, ADAMTSL1, ADGRA3, AGTPBP1, ANKMY1, ANKRD36B, ANTXR2, AR, ARFGEF2, ARHGAP24, ARID2, ASCC3, ATG5, ATN1, ATP1B1, ATXN1, ATXN3, BAAT, BARX1, BCAP31, BCL2L12, BCLAF3, BRCA1, BRPF3, BSN, C9, CARD11, CASQ2, CCDC33, CCR2, CCSER1, CD163, CDCA5, CDH19, CDH8, CDHR1, CDK5R1, CDKL2, CELSR1, CFAP44, CILK1, CLCN6, CLEC14A, CLSTN3, CMSS1, CMYA5, COL1A2, COL2A1, CPAMD8, CPZ, CTNNBL1, CTSV, CUBN, CYP11B1, DCHS2, DCT, DIDO1, DNAI3, DNAJC12, DNER, DNMBP, DNMT3B, DUOX2, DYTN, EGFLAM, EML3, ERCC6L2, EYS, F8, FAM47A, FBXO10, FGD5, FIBIN, FLNB, FOCAD, FRY, GALNT11, GAREM1, GART, GATD1, GBF1, GDPD2, GLI3, GOLGA6L2, GPLD1, GRIK2, H1-4, HAUS2, HBP1, HDX, HIC2, HOXA1, HOXA13, HSD3B1, IDO2, IGF2BP2, IHO1, INPP4A, IRF2, ITGB6, KCNN3, KIAA0040, KIF13B, KLHL9, KNDC1, KRR1, KRT2, KRT4, KRTAP4-8, KRTAP5-5, KRTAP5-7, LAMA5, LGI1, LNP1, LRP12, LZTR1, MAGEF1, MAGI2, MAP3K19, MARCHF4, MCC, MCEE, MCF2L2, MCM9, MDH1B, MED13, MED17, MEFV, METTL13, MGAM, MMP8, MORC3, MRPL37, MUC22, MUC4, MYBPH, MYCBP2, MYO5A, NACA, NCAPD2, NFE2L2, NFKBIZ, NIN, NLE1, NMT1, NOD2, NOL8, NOLC1, NOTCH2, NT5C1A, NT5DC3, NTN3, NTSR1, NUP54, NUP98, NWD2, OPN3, OR1J1, OR2M2, OR6T1, OSBPL9, OSM, OVCH2, OVGP1, PCDHB14, PCDHB15, PCDHB16, PCLO, PCSK5, PDE4DIP, PKP2, POSTN, PRB1, PRB3, PRKCI, PRKG2, PRRG3, PRRT4, PSME4, RAB40C, RBM5, RP1L1, RSPO3, SCARF2, SEC63, SEMA4G, SF1, SFPQ, SI, SLC13A1, SLC13A4, SLC16A11, SLC1A1, SLC30A3, SLC33A2, SLC39A4, SLC44A2, SLC46A2, SLC4A10, SLC52A2, SLC8A2, SLCO1B1, SLF1, SLITRK1, SNAP47, SNAP91, SNRK, SORCS1, SOWAHD, SPACA1, SPTB, SPTBN5, SRP72, ST18, SYNE4, TAF1C, TAS1R1, TBX18, TDRD7, TGIF1, TICRR, TIPARP, TLL2, TM4SF4, TMC1, TMEM120A, TMEM145, TP53, TRAF3, TREM1, TRIM71, TRIO, TRPM5, TSC1, TSNAXIP1, TTK, TTN, UBA6, UBAP2, UBE2QL1, UBXN11, UNC13B, URAD, VGLL2, VWA7, WDCP, XIRP2, YOD1, ZNF16, ZNF407, ZNF517, ZNF716, ZNF736, ZNF782, ZNF80, ZNRD2
Column: 13073_2021_926_MOESM5_ESM.xlsx-BoC71K1-gene

Genes (262): AASS, ACAN, ADA2, ADAMTS2, ADAMTS3, ADAMTSL1, ADGRA3, ADGRG3, AGTPBP1, ANKMY1, ANTXR2, APC, ARFGEF2, ARHGAP24, ARID2, ASCC3, ATG5, ATP1B1, ATXN1, ATXN3, BAAT, BARX1, BCAP31, BCLAF3, BRCA1, BRPF3, BSN, C9, CARD11, CCDC33, CD163, CDCA5, CDH10, CDH19, CDH8, CDHR1, CDK5R1, CDKL2, CELSR1, CFAP44, CILK1, CLCN6, CLEC14A, CLSTN3, CMSS1, CMYA5, COL16A1, COL1A2, COL2A1, CPAMD8, CRNN, CTNNBL1, CTSV, CUBN, CYB5D1, CYP11B1, DAP3, DCT, DNAI3, DNAJC12, DNER, DNMBP, DNMT3B, DUOX2, DYTN, EGFLAM, EML3, EYS, F8, FAM47A, FBXO10, FER1L6, FGD5, FIBIN, FLG, FLNB, FRY, GALNT11, GAREM1, GATD1, GBF1, GDPD2, GLI3, GOLGA6L2, GPLD1, GRAMD2B, GRIK2, H1-4, HAUS2, HBP1, HDX, HIC2, HOXA1, HOXA13, HSCB, HSD3B1, IDO2, IGF2BP2, IHO1, INPP4A, INSRR, ITGB6, KCNN3, KIAA0040, KLHL9, KNDC1, KRR1, KRT2, KRT4, KRTAP4-8, KRTAP5-5, KRTAP5-7, LAMA5, LGI1, LNP1, LRP12, LZTR1, MAGEF1, MAGI2, MAP3K19, MARCHF4, MCC, MCEE, MCF2L2, MCM9, MDH1B, MED13, MED17, MEFV, METTL13, MGAM, MMP8, MORC3, MROH8, MUC22, MUC4, MYBPH, MYCBP2, MYO5A, NACA, NCAPD2, NFE2L2, NFKBIZ, NLE1, NMT1, NOD2, NOL8, NOLC1, NT5C1A, NT5DC3, NTN3, NTSR1, NUMA1, NUP98, NWD2, OPN3, OR1J1, OR2M2, OR6T1, OSM, OVCA2, OVGP1, PCDHA9, PCDHB14, PCDHB15, PCDHB16, PCDHGA3, PCDHGB2, PCLO, PCSK5, PDF, PHB1, PKP2, PLA2G4E, POSTN, PRKCI, PRKG2, PRPF40B, PRR33, PRRG3, PRRT4, PSME4, RAB40C, RAET1E, RBM5, RP1L1, RSPO3, SCARF2, SEC63, SEMA4G, SF1, SFPQ, SI, SIRPD, SLC13A1, SLC13A4, SLC16A11, SLC1A1, SLC30A3, SLC33A2, SLC39A4, SLC44A2, SLC46A2, SLC4A10, SLC52A2, SLC7A5, SLC8A2, SLCO1B1, SLF1, SLITRK1, SNAP47, SNAP91, SNRK, SORCS1, SOWAHD, SPACA1, SPTB, SPTBN5, SRP72, SSH2, ST18, SYNE4, TAF1C, TAS1R1, TDRD7, TEKT4, TGIF1, TICRR, TIPARP, TLL2, TM4SF4, TMC1, TP53, TRAF3, TREM1, TRIM71, TRIO, TRPM5, TSC1, TSHZ2, TSNAXIP1, TTK, TTN, UBA6, UBAP2, UGT2A1, UNC13B, URAD, VGLL2, VWA7, WDCP, XIRP2, YOD1, ZNF16, ZNF222, ZNF407, ZNF517, ZNF716, ZNF736, ZNF782, ZNF80, ZNRD2
Column: 13073_2021_926_MOESM5_ESM.xlsx-BoC71K1-CGI_gene

Genes (266): AASS, ACAN, ADA2, ADAMTS2, ADAMTS3, ADAMTSL1, ADGRA3, AGTPBP1, ANKMY1, ANKRD36B, ANTXR2, AR, ARFGEF2, ARHGAP24, ARID2, ASCC3, ATG5, ATN1, ATP1B1, ATXN1, ATXN3, BAAT, BARX1, BCAP31, BCL2L12, BCLAF3, BRCA1, BRPF3, BSN, CARD11, CCDC33, CCR2, CCSER1, CD163, CDCA5, CDH19, CDH8, CDHR1, CDK5R1, CDKL2, CEBPB, CELSR1, CFAP44, CFAP90, CILK1, CLCN6, CLEC14A, CLSTN3, CMSS1, CMYA5, CNTN5, COL1A2, COL2A1, CPAMD8, CTNNBL1, CTSV, CUBN, CYP11B1, DCHS2, DCT, DDX56, DIDO1, DNAI3, DNAJC12, DNMBP, DNMT3B, DUOX2, DYTN, EGFLAM, EML3, ERCC6L2, ERN1, EYS, F8, FAM216B, FAM47A, FBXO10, FCN2, FGD5, FIBIN, FLNB, FOCAD, FRY, GALNT11, GAREM1, GART, GATD1, GBF1, GDPD2, GLI3, GOLGA6L2, GPATCH8, GPLD1, GRIK2, H1-4, HAUS2, HBP1, HIC2, HOXA1, HOXA13, HSD3B1, IDO2, IGF2BP2, IHO1, IL6ST, INPP4A, KCNN3, KIAA0040, KIF13B, KLHL9, KNDC1, KRT2, KRT4, KRTAP4-8, KRTAP5-5, KRTAP5-7, LAMA5, LGI1, LNP1, LZTR1, MAGEF1, MAGI2, MAP2K2, MAP3K19, MARCHF4, MCC, MCEE, MCF2L2, MCM9, MDH1B, MED13, MED17, MEFV, METTL13, MGAM, MORC3, MRPL37, MUC22, MUC4, MYBPH, MYCBP2, MYO5A, NACA, NAV1, NCAPD2, NFE2L2, NFKBIZ, NIN, NLE1, NMT1, NOD2, NOL8, NOLC1, NOTCH2, NT5C1A, NT5DC1, NT5DC3, NTN3, NTSR1, NUP54, NUP98, NWD2, OPN3, OR2M2, OR6T1, OSBPL9, OSM, OVCH2, OVGP1, PCDHB14, PCDHB15, PCDHB16, PCK1, PCLO, PCSK5, PDE4DIP, PKP2, POSTN, PRB1, PRB3, PRKCI, PRKG2, PRRG3, PRRT4, PSME4, RAB40C, RBM5, RLIG1, RNASEH1, ROBO2, RSPO3, SCARF2, SEMA4G, SF1, SFPQ, SI, SLC13A4, SLC16A11, SLC1A1, SLC30A3, SLC33A2, SLC39A4, SLC44A2, SLC46A2, SLC4A10, SLC52A2, SLC5A8, SLC8A2, SLCO1B1, SLF1, SLITRK1, SNAP47, SNAP91, SNRK, SORCS1, SOWAHD, SPACA1, SPTB, SPTBN5, SRP72, ST18, SYNE4, TAF1C, TAS1R1, TBX18, TDRD7, TGIF1, TICRR, TIPARP, TLL2, TM4SF4, TMC1, TMEM120A, TMEM145, TP53, TRAF3, TREM1, TRIM71, TRIO, TRPM5, TRPS1, TSNAXIP1, TTK, TTN, UBA6, UBAP2, UBE2QL1, UBXN11, UNC13B, UNC79, URAD, VGLL2, VWA7, WDCP, XIRP2, YOD1, ZFHX4, ZNF16, ZNF28, ZNF407, ZNF517, ZNF716, ZNF736, ZNF782, ZNF80, ZNRD2
Column: 13073_2021_926_MOESM5_ESM.xlsx-BoC71C1-gene

Genes (267): AASS, ACAN, ADA2, ADAMTS2, ADAMTS3, ADAMTSL1, ADGRA3, ADGRG3, AGTPBP1, ANKMY1, ANTXR2, APC, ARFGEF2, ARHGAP24, ARID2, ASCC3, ATG5, ATP1B1, ATXN1, ATXN3, BAAT, BARX1, BCAP31, BCLAF3, BRCA1, BRPF3, BSN, CARD11, CCDC33, CD163, CDCA5, CDH10, CDH19, CDH8, CDHR1, CDK5R1, CDKL2, CEBPB, CELSR1, CFAP44, CFAP90, CILK1, CLCN6, CLEC14A, CLSTN3, CMSS1, CMYA5, CNTN5, COL1A2, COL2A1, CPAMD8, CRNN, CTNNBL1, CTSV, CUBN, CYB5D1, CYP11B1, DAP3, DCT, DDX56, DNAI3, DNAJC12, DNMBP, DNMT3B, DUOX2, DYTN, EGFLAM, EML3, ERN1, EYS, F8, FAM216B, FAM47A, FBXO10, FCN2, FER1L6, FGD5, FIBIN, FLG, FLNB, FRY, GALNT11, GAREM1, GATD1, GBF1, GDPD2, GLI3, GOLGA6L2, GPATCH8, GPLD1, GRAMD2B, GRIK2, H1-4, HAUS2, HBP1, HIC2, HOXA1, HOXA13, HSCB, HSD3B1, IDO2, IGF2BP2, IHO1, IL6ST, INPP4A, INSRR, KCNN3, KIAA0040, KLHL9, KNDC1, KRT2, KRT4, KRTAP4-8, KRTAP5-5, KRTAP5-7, LAMA5, LGI1, LNP1, LZTR1, MAGEF1, MAGI2, MAP2K2, MAP3K19, MARCHF4, MCC, MCEE, MCF2L2, MCM9, MDH1B, MED13, MED17, MEFV, METTL13, MGAM, MORC3, MROH8, MUC22, MUC4, MYBPH, MYCBP2, MYO5A, NACA, NAV1, NCAPD2, NFE2L2, NFKBIZ, NLE1, NMT1, NOD2, NOL8, NOLC1, NT5C1A, NT5DC1, NT5DC3, NTN3, NTSR1, NUMA1, NUP98, NWD2, OPN3, OR2M2, OR6T1, OSM, OVCA2, OVGP1, PCDHB14, PCDHB15, PCDHB16, PCDHGA3, PCDHGB2, PCK1, PCLO, PCSK5, PDF, PHB1, PKP2, PLA2G4E, POSTN, PRKCI, PRKG2, PRPF40B, PRR33, PRRG3, PRRT4, PSME4, RAB40C, RAB4B, RBM5, RLIG1, RNASEH1, ROBO2, RSPO3, SCARF2, SEMA4G, SF1, SFPQ, SI, SLC13A4, SLC16A11, SLC1A1, SLC30A3, SLC33A2, SLC39A4, SLC44A2, SLC46A2, SLC4A10, SLC52A2, SLC5A8, SLC7A5, SLC8A2, SLCO1B1, SLF1, SLITRK1, SNAP47, SNAP91, SNRK, SORCS1, SOWAHD, SPACA1, SPTB, SPTBN5, SRP72, SSH2, ST18, SYNE4, TAF1C, TAS1R1, TDRD7, TEKT4, TGIF1, TICRR, TIPARP, TLL2, TM4SF4, TMC1, TP53, TRAF3, TREM1, TRIM71, TRIO, TRPM5, TRPS1, TSNAXIP1, TTK, TTN, UBA6, UBAP2, UGT2A1, UNC13B, UNC79, URAD, VGLL2, VWA7, WDCP, XIRP2, YOD1, ZFHX4, ZNF16, ZNF222, ZNF28, ZNF407, ZNF517, ZNF716, ZNF736, ZNF782, ZNF80, ZNRD2
Column: 13073_2021_926_MOESM5_ESM.xlsx-BoC71C1-CGI_gene

Genes (266): AASS, ACAN, ADA2, ADAMTS2, ADAMTS3, ADAMTSL1, ADGRA3, AGTPBP1, ANKMY1, ANKRD36B, ANOS1, ANTXR2, AR, ARFGEF2, ARHGAP24, ARID2, ASCC3, ATG5, ATN1, ATP1B1, ATXN1, ATXN3, BAAT, BARX1, BCAP31, BCLAF3, BRCA1, BRPF3, BSN, CARD11, CASQ2, CCDC33, CCR2, CCSER1, CD163, CDCA5, CDH19, CDH8, CDHR1, CDK5R1, CDKL2, CELSR1, CFAP44, CILK1, CLCN6, CLEC14A, CLSTN3, CMSS1, CMYA5, COL1A2, COL2A1, CPAMD8, CTSV, CUBN, CYP11B1, DCHS2, DCT, DIDO1, DNAH7, DNAI3, DNAJC12, DNMBP, DNMT3B, DRC7, DUOX2, DYTN, EGFLAM, EML3, ERCC6L2, ERN1, EYS, F8, FAM186A, FAM216B, FAM47A, FBXO10, FGD5, FIBIN, FLNB, FOCAD, FRY, GALNT11, GAREM1, GART, GATD1, GBF1, GDPD2, GLI3, GOLGA6L2, GPLD1, GRIK2, H1-4, HAUS2, HBP1, HDX, HIC2, HOXA1, HOXA13, HSD3B1, IDO2, IGF2BP2, IHO1, INPP4A, ITGB6, KCNN3, KIAA0040, KIF13B, KLHL9, KNDC1, KRAS, KRR1, KRT2, KRT33B, KRT4, KRTAP4-8, KRTAP5-5, LGI1, LNP1, LRP12, LZTR1, MAGEF1, MAGI2, MAP3K19, MARCHF4, MCC, MCEE, MCF2L2, MCM9, MDH1B, MED13, MEFV, METTL13, MGAM, MORC3, MRPL37, MUC22, MUC4, MYBPH, MYCBP2, MYO5A, NARF, NCAPD2, NFE2L2, NFKBIZ, NIN, NLE1, NMT1, NOD2, NOL8, NOLC1, NOTCH2, NPIPB5, NT5C1A, NT5DC3, NTN3, NTSR1, NUP54, NUP98, NWD2, OPN3, OR11H7, OR2M2, OR6T1, OSBPL9, OSM, OVCH2, OVGP1, PCDHB14, PCDHB15, PCDHB16, PCK1, PCSK5, PDE4DIP, PIK3R4, PKP2, POSTN, PPP1R13L, PRB1, PRB3, PRDM7, PRKCI, PRKG2, PRRG3, PRRT4, PSME4, RAB40C, RBM5, RIOK1, RLIG1, RNF2, RP1L1, RPLP1, RSPO3, SCARF2, SEC63, SEMA4G, SF1, SFPQ, SI, SLC13A4, SLC16A11, SLC1A1, SLC30A3, SLC33A2, SLC35G5, SLC39A4, SLC44A2, SLC46A2, SLC4A10, SLC52A2, SLC8A2, SLCO1B1, SLF1, SLITRK1, SNAP47, SNAP91, SNRK, SORCS1, SOWAHD, SPACA1, SPTB, SPTBN5, SRP72, ST18, SYNE4, TAF1C, TAS1R1, TBX18, TDRD7, TGIF1, TICRR, TIPARP, TLL2, TM4SF4, TMC1, TMEM120A, TMEM145, TP53, TRAF3, TREM1, TRIM71, TRIO, TRPM5, TSNAXIP1, TTK, TTN, UBA6, UBAP2, UBE2QL1, UBXN11, UNC13B, URAD, VGLL2, VWA7, WDCP, XIRP2, YOD1, ZNF16, ZNF28, ZNF407, ZNF517, ZNF716, ZNF736, ZNF782, ZNF80, ZNRD2
Column: 13073_2021_926_MOESM5_ESM.xlsx-BoC71C3-gene

Genes (266): AASS, ACAN, ADA2, ADAMTS2, ADAMTS3, ADAMTSL1, ADGRA3, ADGRG3, AGTPBP1, ANKMY1, ANOS1, ANTXR2, APC, ARFGEF2, ARHGAP24, ARID2, ASCC3, ATG5, ATP1B1, ATXN1, ATXN3, BAAT, BARX1, BCAP31, BCLAF3, BRCA1, BRPF3, BSN, CARD11, CCDC33, CD163, CDCA5, CDH10, CDH19, CDH8, CDHR1, CDK5R1, CDKL2, CELSR1, CFAP44, CILK1, CLCN6, CLEC14A, CLSTN3, CMSS1, CMYA5, COL1A2, COL2A1, CPAMD8, CRNN, CTSV, CUBN, CYB5D1, CYP11B1, DAP3, DCT, DNAH7, DNAI3, DNAJC12, DNMBP, DNMT3B, DRC7, DUOX2, DYTN, EGFLAM, EML3, ERN1, EYS, F8, FAM186A, FAM216B, FAM47A, FBXO10, FER1L6, FGD5, FIBIN, FLG, FLNB, FRY, GALNT11, GAREM1, GATD1, GBF1, GDPD2, GLI3, GOLGA6L2, GPLD1, GRAMD2B, GRIK2, H1-4, HAUS2, HBP1, HDX, HIC2, HOXA1, HOXA13, HSCB, HSD3B1, IDO2, IGF2BP2, IHO1, INPP4A, INSRR, ITGB6, KCNN3, KIAA0040, KLHL9, KNDC1, KRAS, KRR1, KRT2, KRT33B, KRT4, KRTAP4-8, KRTAP5-5, LGI1, LNP1, LRP12, LZTR1, MAGEF1, MAGI2, MAP3K19, MARCHF4, MCC, MCEE, MCF2L2, MCM9, MDH1B, MED13, MEFV, METTL13, MGAM, MORC3, MROH8, MUC22, MUC4, MYBPH, MYCBP2, MYO5A, NARF, NCAPD2, NFE2L2, NFKBIZ, NLE1, NMT1, NOD2, NOL8, NOLC1, NT5C1A, NT5DC3, NTN3, NTSR1, NUMA1, NUP98, NWD2, OPN3, OR2M2, OR6T1, OSM, OVCA2, OVGP1, PCDHB14, PCDHB15, PCDHB16, PCDHGA3, PCDHGB2, PCK1, PCSK5, PDF, PHB1, PIK3R4, PKP2, PLA2G4E, POSTN, PPP1R13L, PRDM7, PRKCI, PRKG2, PRPF40B, PRR33, PRRG3, PRRT4, PSME4, RAB40C, RBM5, RLIG1, RNF2, RP1L1, RPLP1, RSPO3, SCARF2, SEC63, SEMA4G, SF1, SFPQ, SI, SIRPD, SLC13A4, SLC16A11, SLC1A1, SLC30A3, SLC33A2, SLC35G5, SLC39A4, SLC44A2, SLC46A2, SLC4A10, SLC52A2, SLC7A5, SLC8A2, SLCO1B1, SLF1, SLITRK1, SMCHD1, SNAP47, SNAP91, SNRK, SORCS1, SOWAHD, SPACA1, SPTB, SPTBN5, SRP72, SSH2, ST18, SYNE4, TAF1C, TAS1R1, TDRD7, TEKT4, TGIF1, TICRR, TIPARP, TLL2, TM4SF4, TMC1, TP53, TRAF3, TREM1, TRIM71, TRIO, TRPM5, TSHZ2, TSNAXIP1, TTK, TTN, UBA6, UBAP2, UGT2A1, UNC13B, URAD, VGLL2, VWA7, WDCP, XIRP2, YOD1, ZNF16, ZNF222, ZNF28, ZNF407, ZNF517, ZNF716, ZNF736, ZNF782, ZNF80, ZNRD2
Column: 13073_2021_926_MOESM5_ESM.xlsx-BoC71C3-CGI_gene

Genes (273): AASS, ACAN, ADA2, ADAMTS2, ADAMTS3, ADAMTSL1, ADGRA3, AGTPBP1, ANKMY1, ANKRD36B, ANTXR2, AR, ARFGEF2, ARHGAP24, ARID2, ASAP1, ASCC3, ATG5, ATN1, ATP1B1, ATXN1, ATXN3, BAAT, BARX1, BCAP31, BCL2L12, BCLAF3, BRCA1, BRPF3, BSN, CARD11, CCDC33, CCR2, CD163, CDCA5, CDH19, CDH8, CDHR1, CDK5R1, CDKL2, CELSR1, CFAP44, CILK1, CLCN6, CLEC14A, CLSTN3, CMSS1, CMYA5, COL1A2, COL24A1, COL2A1, CPAMD8, CSMD3, CTNNBL1, CTSV, CUBN, CYP11B1, DBNL, DCHS2, DCT, DIDO1, DNAH7, DNAI3, DNAJC12, DNMBP, DUOX2, DYTN, EGFLAM, EML3, ENPP1, ERCC6L2, ERN1, EYS, F8, FAM186A, FAM47A, FBXO10, FGD5, FIBIN, FLNB, FNDC3B, FOCAD, FRY, GALNT11, GAREM1, GART, GATD1, GBF1, GDPD2, GLI3, GOLGA6L2, GPLD1, GRIK2, H1-4, HAUS2, HBP1, HDX, HEATR5B, HIC2, HOXA1, HOXA13, HSD3B1, HSPB7, IDO2, IGF2BP2, IHO1, IL6ST, INPP4A, KCNN3, KIAA0040, KIF13B, KLHL9, KNDC1, KRR1, KRT2, KRT33B, KRT4, KRTAP4-7, KRTAP5-5, KRTAP5-7, LGI1, LNP1, LPAR1, LRP12, LZTR1, MAGEF1, MAGI2, MAP3K19, MARCHF4, MCEE, MCF2L2, MCM9, MDH1B, MED13, MEFV, METTL13, MGAM, MORC3, MRPL37, MRPL47, MUC16, MUC22, MUC4, MXRA5, MYBPH, MYCBP2, MYO5A, NACA, NCAPD2, NDUFS1, NFE2L2, NFKBIZ, NIN, NLE1, NMT1, NOD2, NOL8, NOLC1, NOTCH2, NR4A3, NT5C1A, NT5DC3, NTN3, NTSR1, NUP54, NUP98, NWD2, OPN3, OR2M2, OSBPL9, OSM, OVCH2, OVGP1, PCDHB14, PCDHB15, PCDHB16, PCK1, PCLO, PCSK5, PDE4DIP, PIK3R4, PKP2, PLIN4, POSTN, PRB1, PRKCI, PRKG2, PRRG3, PRRT4, PRSS8, PSME4, RAB32, RAB40C, RBM5, RFPL4A, RFPL4AL1, RLIG1, RP1, RP1L1, SCARF2, SEC63, SEMA4G, SENP7, SETBP1, SF1, SFPQ, SI, SLC13A4, SLC16A11, SLC1A1, SLC30A3, SLC39A4, SLC44A2, SLC46A2, SLC4A10, SLC52A2, SLC8A2, SLCO1B1, SLF1, SLITRK1, SNAP47, SNAP91, SNRK, SORCS1, SOWAHD, SPACA1, SPTB, SPTBN5, SRP72, ST18, STAC2, SYNE4, TAF1C, TAS1R1, TBX18, TDRD7, TGIF1, TICRR, TIPARP, TLL2, TM4SF4, TMC1, TMEM120A, TMEM145, TP53, TRAF3, TREM1, TRIM71, TRIO, TRPM5, TSNAXIP1, TTK, TTN, UBA6, UBAP2, UBE2QL1, UBXN11, UNC13B, URAD, VGLL2, VWA7, WDCP, XIRP2, YOD1, ZNF16, ZNF28, ZNF407, ZNF517, ZNF716, ZNF736, ZNF782, ZNF80, ZNRD2
Column: 13073_2021_926_MOESM5_ESM.xlsx-BoC71C6-gene

Genes (276): AASS, ACAN, ADA2, ADAMTS2, ADAMTS3, ADAMTSL1, ADGRA3, ADGRG3, AGTPBP1, ANKMY1, ANTXR2, APC, ARFGEF2, ARHGAP24, ARID2, ASAP1, ASCC3, ATG5, ATP1B1, ATXN1, ATXN3, BAAT, BACE2, BARX1, BCAP31, BCLAF3, BRCA1, BRPF3, BSN, CARD11, CCDC33, CD163, CDCA5, CDH10, CDH19, CDH8, CDHR1, CDK5R1, CDKL2, CELSR1, CFAP44, CILK1, CLCN6, CLEC14A, CLSTN3, CMSS1, CMYA5, COL1A2, COL24A1, COL2A1, CPAMD8, CRNN, CTNNBL1, CTSV, CUBN, CYB5D1, CYP11B1, DAP3, DBNL, DCT, DCTN1, DNAH7, DNAI3, DNAJC12, DNMBP, DUOX2, DYTN, EGFLAM, EML3, ENPP1, ERN1, EYS, F8, FAM186A, FAM47A, FBXO10, FER1L6, FGD5, FIBIN, FLG, FLNB, FNDC3B, FRY, GALNT11, GAREM1, GATD1, GBF1, GDPD2, GLI3, GOLGA6L2, GPLD1, GRAMD2B, GRIK2, H1-4, HAUS2, HBP1, HDX, HEATR5B, HIC2, HOXA1, HOXA13, HSCB, HSD3B1, HSPB7, IDO2, IGF2BP2, IHO1, INPP4A, INSRR, KCNN3, KIAA0040, KLHL9, KNDC1, KRR1, KRT2, KRT33B, KRT4, KRTAP4-7, KRTAP5-5, KRTAP5-7, LGI1, LNP1, LPAR1, LRP12, LZTR1, MAGEF1, MAGI2, MAP3K19, MARCHF4, MCEE, MCF2L2, MCM9, MDH1B, MED13, MEFV, METTL13, MGAM, MORC3, MROH8, MRPL47, MUC16, MUC22, MUC4, MXRA5, MYBPH, MYCBP2, MYO5A, NACA, NCAPD2, NDUFS1, NFE2L2, NFKBIZ, NLE1, NMT1, NOD2, NOL8, NOLC1, NR4A3, NT5C1A, NT5DC3, NTN3, NTSR1, NUMA1, NUP98, NWD2, OPN3, OR2M2, OSM, OVCA2, OVGP1, PCDHA9, PCDHB14, PCDHB15, PCDHB16, PCDHGA3, PCDHGB2, PCK1, PCLO, PCSK5, PDF, PHB1, PIK3R4, PKP2, PLA2G4E, POSTN, PRKCI, PRKG2, PRPF40B, PRR33, PRRG3, PRRT4, PRSS8, PSME4, RAB32, RAB40C, RBM5, RFPL4A, RLIG1, RP1, RP1L1, SCARF2, SEC63, SEMA4G, SENP7, SETBP1, SF1, SFPQ, SI, SIRPD, SLC13A4, SLC16A11, SLC1A1, SLC30A3, SLC39A4, SLC44A2, SLC46A2, SLC4A10, SLC52A2, SLC7A5, SLC8A2, SLCO1B1, SLF1, SLITRK1, SNAP47, SNAP91, SNRK, SORCS1, SOWAHD, SPACA1, SPTB, SPTBN5, SRP72, SSH2, ST18, STAC2, SYNE4, TAF1C, TAS1R1, TDRD7, TEKT4, TGIF1, TICRR, TIPARP, TLL2, TM4SF4, TMC1, TP53, TRAF3, TREM1, TRIM71, TRIO, TRPM5, TSHZ2, TSNAXIP1, TTK, TTN, UBA6, UBAP2, UGT2A1, UNC13B, URAD, VGLL2, VWA7, WDCP, XIRP2, YOD1, ZNF16, ZNF222, ZNF28, ZNF407, ZNF517, ZNF716, ZNF736, ZNF782, ZNF80, ZNRD2
Column: 13073_2021_926_MOESM5_ESM.xlsx-BoC71C6-CGI_gene

Genes (227): ABCA13, ABHD11, ADAMTS12, ADAMTS14, ADGRB3, ADGRV1, AFG1L, AGXT, AHCY, AMY2B, ANKLE1, AR, ARHGEF1, ARHGEF10, ARHGEF5, ARID3A, ASB15, ASCL4, ATN1, ATP13A5, BAG6, BANK1, BRSK1, C10orf71, C1QL3, C2CD3, CACNA1S, CAMKMT, CASQ2, CBY2, CCDC88B, CEL, CENPK, CEP112, CEP20, CFAP70, CFB, CHL1, CHPF, CLDN6, CLIP2, CNBD1, CNBD2, CNTNAP4, COL7A1, CTSH, CTSK, CYP11B1, CYP7B1, DCAF12L2, DCLRE1A, DGKH, DIMT1, DIS3L2, DLX4, DMXL2, DNAH17, DOCK2, ELMOD3, ENAH, EPHA7, EPHB4, ERMP1, ERN1, FAM133A, FAM186A, FAM20C, FAM221A, FBXW7, FGD6, FGF14, FOXO1, FOXP2, G2E3, GALNT7, GAREM2, GCG, GIMAP5, GPR31, HECTD4, HECW1, HERC3, HIVEP3, HRCT1, HSD3B2, IFT43, IGSF9B, IL24, INTS6, ITGA10, ITGA2, ITPR1, JRKL, KCNB2, KCNH3, KCNIP1, KCNIP3, KCNN3, KIAA0040, KIF1A, KRT33A, KRT4, KRTAP4-3, KRTAP5-7, L1TD1, LCT, LMOD2, LNP1, LRBA, LRRC59, LY9, MAFG, MAP2K7, MAP3K19, MAP6, MARK1, MCF2L2, MED1, MEIOC, MEX3D, MOV10L1, MPPE1, MROH8, MTR, MUC19, MYOZ3, NACA, NADK2, NEU4, NFAT5, NIPAL3, NLRP2, NPAS3, NRXN1, NTRK2, NUP160, NUP93, OBSCN, OR10K1, OR11L1, OR4C46, OR4M1, OSR1, OVCH2, P4HA2, PAPSS2, PCDH15, PCDHB7, PCSK5, PFDN5, PLCD3, PLEKHB2, PLEKHG6, PLXNA4, POLR3A, PRDM2, PRG4, PRKCSH, PRKDC, PRKRA, PRRC2A, PSG5, PWWP2B, RAG1, RGCC, RGS7, RMND1, RNF128, RNF212, RP1L1, RUFY1, SACK1A, SCAF1, SCN2A, SCN4A, SCYL2, SERPINF2, SETD2, SGCA, SGMS1, SH2D3C, SH3KBP1, SHPRH, SIPA1L1, SIPA1L3, SKIL, SLC13A4, SLC22A16, SLC27A3, SLC34A2, SLC9A4, SPP1, SRP72, STK39, STRN, SUCO, SVIL, TAF1C, TAMM41, TBC1D16, TCF19, TCF3, TENT4B, THRAP3, TMEM187, TNFAIP8, TNFSF9, TP63, TRIM77, TSKS, TTLL4, TTLL7, TUBGCP6, UBE3B, UBXN11, UNC13B, URI1, WDR87, ZBTB33, ZC3H12B, ZNF100, ZNF208, ZNF578, ZNF681, ZNF714, ZNF746, ZNF841
Column: 13073_2021_926_MOESM5_ESM.xlsx-BoC106K-gene

Genes (242): ABCA13, ABHD11, ACMSD, ADAMTS12, ADAMTS14, ADGRB3, ADGRV1, AFG1L, AGXT, AHCY, AMY2B, ANKLE1, APC, AR, ARHGEF1, ARHGEF10, ARHGEF5, ARID3A, ASB15, ASCL4, ATP13A5, BAG6, BANK1, BRSK1, C10orf71, C1QL3, C2CD3, CACNA1S, CACNB2, CAMKMT, CASQ2, CBY2, CCDC180, CEL, CENPK, CEP112, CEP20, CFAP70, CFB, CHL1, CHPF, CLDN6, CLIP2, CNBD1, CNBD2, CNTNAP4, COL7A1, CTSH, CTSK, CYP11B1, CYP7B1, DCAF12L2, DCLRE1A, DGKH, DIMT1, DIS3L2, DLX4, DMXL2, DNAH17, DOCK2, ELMOD3, EMC1, ENAH, EPHA7, EPHB4, ERMP1, ERN1, FAM133A, FAM186A, FAM20C, FAM221A, FBXW7, FGD6, FGF14, FOXO1, FOXP2, FPGT, G2E3, GABARAPL2, GAREM2, GCG, GH1, GIMAP5, GPR31, GRAP, HECTD4, HECW1, HERC3, HIVEP3, HRCT1, HS2ST1, HSD3B2, IFT43, IGSF9B, IL24, INTS6, ITGA10, ITGA2, ITPR1, JRKL, KCNB2, KCNH3, KCNIP3, KCNN3, KIAA0040, KIF1A, KRT33A, KRT4, KRTAP4-3, KRTAP5-7, L1TD1, LCT, LKAAEAR1, LMOD2, LNP1, LOXL4, LRBA, LRG1, LRRC59, LY9, MAFG, MAP2K7, MAP3K19, MAP6, MARK1, MCF2L2, MED1, MEIOC, MEX3D, MOV10L1, MPPE1, MROH8, MTR, MYOZ3, NACA, NADK2, NEU4, NFAT5, NIPAL3, NLRP2, NPAS3, NRXN1, NT5C1B, NTRK2, NUP160, NUP93, OBSCN, OR10K1, OR11L1, OR12D2, OR4C46, OR4M1, OSR1, P4HA2, PAPSS2, PCDH15, PCDHA10, PCDHB7, PCDHGA2, PCDHGB4, PCDHGB7, PCSK5, PFDN5, PIEZO1, PLEKHG6, PLXNA4, POLR3A, PRB2, PRDM2, PRG4, PRKCSH, PRKDC, PRKRA, PRRC2A, PSG5, PWWP2B, RAG1, RBM8A, RGCC, RGS7, RNF128, RNF212, RP1L1, RUFY1, SACK1A, SCAF1, SCN2A, SCN4A, SCYL2, SERPINF2, SETD2, SGCA, SGMS1, SH2D3C, SH3KBP1, SIPA1L1, SIPA1L3, SKIL, SLC13A4, SLC22A16, SLC27A3, SLC34A2, SLC9A4, SPNS1, SPP1, SRP72, STK39, STRN, SUCO, SVIL, TAF1C, TAMM41, TBC1D16, TCF3, TENT4B, THRAP3, TMEM187, TNFSF9, TNNI3K, TOMM5, TP53, TP63, TSKS, TTLL4, TTLL7, TUBGCP6, UBQLN3, UNC13B, URI1, UTP14A, WDR87, WEE2, ZBED6, ZBTB33, ZC3H12B, ZNF100, ZNF208, ZNF578, ZNF746, ZNF790, ZNF836, ZNF841
Column: 13073_2021_926_MOESM5_ESM.xlsx-BoC106K-CGI_gene

Paper: PMC8283888 (part 9 of 14)
